Source: Rummagene, which extracts columns of genes from supplementary tables. Genes are given as human symbols even where the study used another organism, and not in the table's order.

Genes (11): EDEM1, ABCA7, WDR70, APOE, API5, SIPA1L2, ALCAM, GPC6, RBFOX1, PIK3C2G, VRK3
Column: TRC2-11-e70124.nxml-TABLE_3-Gene

Paper: PMC12177225
